Paper: PMC12555112
Gene lists read by software from the paper's tables and supplementary files (Rummagene). Names were converted to human gene symbols, whatever the organism studied; row order is not kept.

Column: br-23-06-02064.nxml-Table_I-Unnamed_1
Genes (27): AIFM1, CTNS, CBX8, FZD3, LAMP5, SOX14, GMPPA, GANAB, CD70, ATRN, SMARCA4, HPD, LILRB1, AGPAT1, TMEFF1, PHKG1, SLC6A6, EXOC5, SDF4, ATP5PO, TRPV4, CLN6, MEF2B, G6PC2, SLC13A1, PDE4B, WNT2B

Column: Supplementary_Data.pdf-0-Genes
Genes (35): MEF2B, FZD3, CDKAL1, CACFD1, GOPC, NPDC1, FDX1, XDH, SLC6A6, WDR5B, EIF2AK2, DUSP4, UBE2T, AREG, YBX3, TRPM8, CEPT1, TIMP3, GPR161, CD70, SDF4, PHKG1, CBX8, TRPV4, KITLG, HPD, ASIC1, AGPAT1, SOX14, YIF1A, MOB1A, PDE4B, HSD17B14, GANAB, HS3ST3A1

Column: Supplementary_Data.pdf-1-FOXK2
Genes (42): TXNRD1, RPS13, CDKL5, PKIG, ABHD4, DSG3, NEU2, ZC3HC1, TOM1L1, CGREF1, C8G, CTSK, F2RL3, LRP8, CENPH, PNLIPRP2, RASIP1, ATF6B, PITHD1, ACHE, HAO2, SMPD3, RAD17, HLF, GPR45, RPL23A, HTR6, RPS17, TRPM3, HSD17B4, ABLIM3, AACS, TXN, STOML1, IL21R, PANK3, COX4I1, TPR, EIF2S3, ZNF211, KCNG2, NR3C1

Column: Supplementary_Data.pdf-2-MUC13
Genes (40): EIF4G2, SNX22, PSORS1C2, AURKB, KCNE5, BLMH, EHD1, AZU1, HSD11B2, PIGN, INSL3, APP, NOC3L, MYOD1, SLC44A4, SON, HMGN2, CDC42BPA, KRT12, DLG4, SMARCA2, NKG7, CDC42SE1, GLA, GRM5, SLC35F2, CTAGE1, SEC23B, SURF1, AIRE, INHBA, EXOC5, SYNJ1, METTL5, SLC16A8, FZD4, LEF1, CCL20, CDH2, CNN3

Column: Supplementary_Data.pdf-3-PTD008
Genes (37): MMP12, COL15A1, DKKL1, IPO4, OFD1, BLCAP, SPIB, SULT1A2, DHX8, KIF2A, SNPH, EXTL3, ITIH1, FOSL2, IL1RN, KCNN3, PPP2R5B, CNMD, PARD6G, GREM2, ADAP2, CR1, TEK, RASAL1, PCDHB5, CXXC5, RAB31, HOXA4, RPS21, CXCL1, CLDN2, DNAI7, ITGB4, ETFA, FYB1, MRPL15, EIF5B

Column: Supplementary_Data.pdf-4-RPS3A
Genes (40): CABYR, CELF3, NPBWR2, XPOT, RIN1, EPOR, AFF2, RAB9A, HNRNPA1, CAPG, SREBF1, IL9R, LYPLA1, BCL11B, CTSC, ALDH3B2, HCFC1, TFAP4, GIPR, NREP, FPR3, APBA3, SPOCK3, FST, COX7B, GUCY2F, HAS1, H1-5, LDHB, COX6A1, PIAS1, CRLF1, BHLHE40, LILRB2, PCDHGC3, ZMYM3, AURKC, CASP14, PRKN, HBD

Column: Supplementary_Data.pdf-5-FOXB1
Genes (40): GALNT10, SF1, ZNF358, ADCY7, SIM2, KRT8, TRAF1, CPB1, ARVCF, LAPTM4B, FRMD4A, TIMM10, NMRAL1, PADI4, CHST5, PPP2R5C, LGI2, PTPN6, CDH11, FOXN1, MBOAT7, FUT2, RPL13A, JRKL, CYP4F3, TAF1, ALDH8A1, VASH1, CYP11B1, LAMC2, GPR50, CEP76, NDUFB3, TLR7, VPS28, ZNF174, RNF7, NME1, ATP6V0B, RBFOX2

Column: Supplementary_Data.pdf-6-FLJ10407
Genes (39): RPS8, HOXD3, SHROOM2, RHOB, CASS4, PIM1, SLC2A4RG, CTDP1, FEZ1, PGLYRP4, EXOSC5, DPYSL2, NCOA1, BCL2L2, SETBP1, GCSH, TNNI1, RASGRF1, ZNF197, TOB2, CHRM4, NPFFR1, MRPL49, PERP, IL17RB, ACTR10, GABRA5, COLQ, EPB42, FIGN, PABPC1, SULT1E1, WNT1, PLA2G2A, SRRT, HINT1, FHL2, CFL1, TP73

Column: Supplementary_Data.pdf-7-T
Genes (38): MRPS18B, ATP2B4, SEC23A, XPNPEP2, SLC13A2, SRM, ZNF426, RPL15, IL17RA, IRF2, MRPL17, CUL4B, UBE2C, F8, NCS1, POLG, ATN1, MSI1, INPP5A, SHC3, RNF24, FLAD1, MRPS7, BLVRB, DMAP1, AQP1, CLCNKB, GUCA1C, HPS1, HAX1, DARS1, GMEB1, KCNMA1, SLC6A20, PKN2, EEF1G, SEC62, POLA2

Column: Supplementary_Data.pdf-8-FRMD1
Genes (40): MBD3, PPP2R3B, ZNF177, PON1, ATP1B2, PTPRCAP, VAV3, INHBC, RPA2, PAPSS2, XIAP, DVL2, ATM, NENF, RPL9, PDE2A, PRP4K, KCNG1, TBR1, KLF4, UBTD1, PSMB1, CXCR3, TDRKH, SLC25A19, MECP2, ARSD, MKNK2, EMC2, ICAM1, SEC22B, SLC23A2, POMC, PDE1B, MYNN, GTPBP2, CAPN5, ZCCHC4, PDGFRA, MRTO4

Column: Supplementary_Data.pdf-9-ECGF1
Genes (36): ZFAND6, TUBGCP2, ACAD9, MMP20, BIRC2, ANXA6, HSPB8, HEBP1, FGFR1, UPB1, DMRT3, ASIC4, NOD1, PSMC6, IL32, CSN2, PRCC, HSD17B7, EXOC2, SLC39A7, RPS7, CASP10, CLEC10A, LMTK2, TAPBP, PHLDA1, PKD2L2, KCNS1, PNMA1, ZNF574, CLDN11, CELA2A, TCIRG1, SRPK1, QRSL1, MYBPC1

Column: Supplementary_Data.pdf-10-RPL6
Genes (24): CCN1, HSD11B1, LDOC1, MAPK8IP1, ACOXL, RGS2, ATIC, NUDT11, ARHGAP4, EHMT2, SFMBT1, KCNN4, DNAJB4, PRKAB2, UBQLN2, NAGPA, ZBTB20, LDB1, BMP6, F11, NR1D1, KHDRBS1, KIR2DL4, SLC25A5

Column: Supplementary_Data.pdf-11-Gene
Genes (37): PCYT1B, MYO5C, ANKRD10, SOX30, AIFM1, GMPPA, SMARCA4, ATRN, SLC37A1, BLK, HSPBAP1, VILL, LAMP5, G6PC2, NIPSNAP3B, RASA1, TMEFF1, EXOC5, CRELD1, SLC13A1, CTNS, LGALS3, SFXN1, WNT2B, CAMLG, RALA, LILRB1, KLF13, BST1, DERL2, CLN6, ANGPTL1, STAC, ATP5PO, CAMK2B, BCCIP, UBL3

Column: Supplementary_Data.pdf-12-TARDBP
Genes (36): PDIA2, CLDN16, B4GALT6, SQLE, A4GNT, PPARA, ABAT, GALR2, POC1B, LGSN, UGT2B15, LGALS4, OSGEPL1, SMAP1, FOXE3, ZDHHC9, ZSCAN9, MTAP, UFM1, CRISP3, LGALS7, NDST2, MTIF2, XPO7, TSEN2, YARS2, HMGCR, H2AZ1, UROS, RETREG2, STAB2, ZFYVE16, ATP5F1D, FBLN1, TTC1, GPHN

Column: Supplementary_Data.pdf-13-HTR1A
Genes (34): RNH1, DCUN1D2, NR3C2, PPP3CA, ELP1, TSPAN31, NSUN5, AHSA1, ZNF180, PCDHA2, NIBAN1, MC1R, MFAP5, LTK, ENO2, HOXA13, SLC10A1, TAS2R7, CCAR2, TRIM44, PRM3, SMAD1, TSPO, NKTR, COMMD3, PARP4, PELI1, MTM1, ITPRID2, LLGL1, NBR1, MLNR, RGN, ACSBG1

Column: Supplementary_Data.pdf-14-C14orf139
Genes (33): APLN, ABO, TFPI, TAX1BP3, IL4, VAMP2, DPF2, PPM1E, LGALS2, SUGT1, KEAP1, MAP2K3, CELF5, CXCR4, SLC22A7, KLF12, TBCA, FARSB, FAU, ATF7IP, FNDC3B, PLA2G2D, PARP11, SPACA9, PFKM, ADGRB3, TYROBP, GRHL1, DSC2, TRMT10C, BTBD1, IFNA8, MC4R

Column: Supplementary_Data.pdf-15-ZNF16
Genes (33): RDX, ZNF212, RC3H2, GTF2I, ATL1, PAX3, TNNT2, FOLR1, DUSP5, MAP3K7CL, SQOR, DPYSL4, NMT2, DNM1L, RAD54B, EIF4G1, RINT1, SOCS5, PAQR5, UCP1, BARX1, KIF20B, MPO, IGFBP1, SLC26A3, PCDHB14, EPS8L3, PAN2, EMD, GCHFR, MRPS31, XPR1, RFXAP

Column: Supplementary_Data.pdf-16-DDX17
Genes (38): SCML1, PON2, MPP1, CAPN9, SERPINB3, APOBEC3G, ZNHIT1, POU4F2, KPNA4, CDKN2B, DNASE2B, BNIP1, COLEC11, KCNJ5, TRIM45, ATP2C1, STN1, CDA, CD1D, DAZ4, OSM, RRP15, DPP4, TLL2, ANXA11, SLC7A7, NHERF2, SLC2A8, CDKL1, ORMDL2, POP4, SYT1, RAB1A, UBP1, OR12D2, MEST, GNRHR, CDIPT

Column: Supplementary_Data.pdf-17-CCNT1
Genes (36): ADAM19, UBE2B, ELOVL2, TMEM14B, FBXL6, PPP2CB, NHLH1, FGFR2, BMP2, GLRA2, CALCA, MBD4, NIP7, PCOLCE2, PCDHB10, PHF21A, RFC2, PCSK5, THRA, GABARAP, ACBD4, TGFBR1, MARCO, PCSK2, ADAM21, ARHGDIB, GPR87, MARCHF7, POLR1H, OAS2, WARS2, VEGFA, RBFOX1, BZW1, NT5E, AMPD2

Column: Supplementary_Data.pdf-18-SEMA3A
Genes (39): ZNF26, TGFBR2, TMEM9B, LCMT2, SSBP1, CYP2R1, HMG20B, NRCAM, CBX6, LRRC8D, STK39, SLF2, GABARAP, MSTN, SRC, ZNF239, C14orf119, DPP6, CARD18, ACOT2, MRPL11, CHPT1, GOSR2, PSMF1, PTCH1, CYSLTR2, RAPGEF2, TRIM13, MRPL33, SPAST, RAD51C, SORD, GABRP, CENPI, RGS16, AHCYL1, POMP, SYNGR1, RPL23

Column: Supplementary_Data.pdf-19-SNX3
Genes (35): KRR1, MAZ, MYH7, RS1, PAFAH1B3, PGAM1, BCAR3, SNX11, OSER1, GRM4, ZNF189, EMP1, DAB1, MEF2C, DNPEP, SENP6, POLR2D, CDC42EP3, MAPKAPK5, BAG1, ZNF410, RBL1, TBL2, ERF, SIRT4, TAS2R4, HIF1AN, TBX4, SBNO1, PELO, OGG1, MEIS2, TRIM10, SDK2, OTUB2

Column: Supplementary_Data.pdf-20-PTGER2
Genes (32): HYAL4, CREM, CCK, SLC6A12, FLT1, DNAJB14, ORC5, ITIH5, TOLLIP, MASP2, GAR1, TSN, SLC35B3, LUM, TAP2, QTMAN, RAB18, ATRAID, ID1, MEIS1, POLR3C, NRG1, EFEMP1, STX11, TAPBPL, EGLN2, GATAD2A, AKAP13, CATSPERG, AMPD3, RP2, ADA2

Column: Supplementary_Data.pdf-21-TPH1
Genes (40): ATP5MJ, CABP2, RRAS, NSDHL, METAP2, CPZ, KLF3, H2AJ, PDZRN4, TRIM14, CCR9, MTRF1, PTPN13, RHOT1, THYN1, IL17C, PTPN2, GFAP, SAMD9, SPAG9, EID1, SEMA3F, RAB3IL1, DHDH, CLCA1, PXMP4, SH3BP2, SLC39A6, PFKFB4, ATP6V0A1, DAZL, CDK8, CTSG, TSC22D1, SEPTIN7, COA4, VCL, SLC1A7, USP25, IFT57

Column: Supplementary_Data.pdf-22-ITIH2
Genes (34): VAV2, ZNF277, CLGN, LSM4, SEC11A, MAFB, NF2, PRC1, SMPX, ENPP5, GNB1, PIK3R5, STBD1, TDP1, MTHFS, CLTCL1, DNAJC15, SCG3, LY96, UGT1A10, GLG1, GALNT12, PROM1, KRT16, BCKDHA, STRBP, CCNE2, BNIP2, UBL4A, ZNG1B, CCL24, VDAC3, SPG21, SCARA3

Column: Supplementary_Data.pdf-23-RBMS1
Genes (38): LHB, TNIP2, KRT5, SLC39A4, AVPI1, ITSN2, MOB4, RALY, GTPBP1, PTBP3, HLA-DQA1, BIK, PIGL, TBL1XR1, THAP10, RXFP3, CCDC198, FGF20, CPA3, RASSF7, EML1, CTR9, PTP4A1, SLC35H1, SYPL1, HNRNPL, SNAPC3, UBAP1, KCNK7, ILK, SERINC3, COX7A1, OSBPL2, FECH, ALDH1A1, SCLY, AURKA, USP6

Column: Supplementary_Data.pdf-24-APEX1
Genes (40): PPP4R3A, CPSF6, CHST2, MTMR8, STEAP1, NUMBL, BIRC3, HNF1A, NDUFB4, MYF6, CWF19L1, VPS11, S100A12, MOB3B, HLA-DMA, UGT2B4, UCHL1, CXCL6, LPAR6, THBS4, HDAC9, PRPF40A, CDYL, NFX1, RPA1, SUCO, LTBR, PLXNC1, SGK3, GCH1, SIGLEC7, KMT2C, MAD1L1, VRK1, ARL5A, ADRA1D, GGCX, CXCR2, NOX3, PDCD5

Column: Supplementary_Data.pdf-25-PLAAT1
Genes (40): HPS5, SLC16A10, DLL1, ANXA7, SPTA1, DAPK1, ACTN3, VKORC1, ABCG2, GAB2, AARS1, SLC38A3, FRG1, SURF6, KLK1, LPXN, OR10H1, TBX3, NAP1L4, CCDC85B, ANGPT1, BECN1, CDK2AP2, ZNF165, DNPH1, CSE1L, POLR3F, OMG, PWP2, KPNA3, POLR1A, GGCT, SLC44A2, MRPL42, UBL5, CENPN, CBLN1, SPAM1, AGPAT4, PIK3C2B

Column: Supplementary_Data.pdf-26-ABCC4
Genes (24): SLC28A2, ZNF571, TSPYL4, DLX3, AK3, CHRM1, BRIX1, NSMCE4A, NOL6, CTRC, C11orf24, EIF6, PES1, KIF20A, SDF2L1, PILRA, CXCR6, SAP30BP, SLC25A17, HEBP2, SCRN1, POLR1C, KCNH4, RAD51
